Paper: PMC8417605
Source: Rummagene, which extracts columns of genes from supplementary tables. Genes are given as human symbols even where the study used another organism, and not in the table's order.

Column: DataSheet_2.xlsx-Supplemental_Table_7-Unnamed_4
Caption: Click here for additional data file
Genes (19): ERG, MYBL2, FAM124B, HMGB3, ARRB1, UNG, SKA1, ORC1, RARA, CDC25A, EDN1, TAL1, ICAM2, CLIC2, MSH2, PTGIR, SRPK1, FOXM1, SLC11A1

Column: DataSheet_2.xlsx-Supplemental_Table_7-Unnamed_5
Caption: Click here for additional data file
Genes (22): SPOCK2, TP53, IFNGR1, HMGB3, ORC1, MSH2, PTGIR, SLC11A1, ICAM1, SRPK1, CLIC2, ICAM2, MSH6, CDC25A, SKA1, UNG, FAM124B, RARA, EDN1, ARRB1, FOXM1, TAL1

Column: DataSheet_2.xlsx-Supplemental_Table_11-Unnamed_4
Caption: Click here for additional data file
Genes (19): UNG, ERG, ARRB1, MYBL2, SLC11A1, FOXM1, ORC1, TAL1, HMGB3, PTGIR, ICAM2, CLIC2, ICAM1, MSH6, FAM124B, RARA, EDN1, CDC25A, SPOCK2
